Gene lists read by software from the paper's tables and supplementary files (Rummagene). Names were converted to human gene symbols, whatever the organism studied; row order is not kept.

Genes (5): PRKDC, XRCC2, XRCC5, XRCC6, XRCC3
Column: 41556_2022_925_MOESM11_ESM.xlsx-Fig_6I-1; 41556_2022_925_MOESM3_ESM.xlsx-Supplementary_Table_1-Table_1_List_of_PCR_Primers_for_the_DNA_repair_genes
Caption: calculated as per the manufacturer’s instructions. The primers that were used are listed in **Supplementary Table 1**  Cell line, patient sample, shRNA and primer-sequence information

Paper: PMC9203277
